Paper: PMC6838684
Gene lists read by software from the paper's tables and supplementary files (Rummagene). Names were converted to human gene symbols, whatever the organism studied; row order is not kept.

Column: mmc2.csv--Unnamed_0
Caption: Error bars represent mean ± SEM. See also Figures **S2**  Table S2. List of EMD/AUROC Genes for T-bet+ cDC2s versus T-bet– cDC2 Clusters, Related to Figure 2
Genes (83): RRAS2, IFITM1, NPC2, SP140, SLC38A1, CST3, FCGR2B, CDV3, SLC16A6, WDFY4, IGSF6, TMEM176B, UBA52, CCR2, ASB2, LGMN, SPECC1, ACTR1B, CCND1, FGL2, DTX1, HPGD, CNOT6L, FCER1G, PGLYRP1, MCEMP1, HMGN3, ARL5C, AIF1, PKIB, VASP, MAP3K14, CYBB, CXCL16, MDH2, PID1, CD14, IL1RN, NFE2L2, YPEL3, CMTM7, MPEG1, CHURC1, SMARCA2, CTSS, CD300LF, TXNIP, ALDOA, CDKN2C, PPP1R14A, CLEC12A, PPP1R11, MEF2C, DYNLT2B, KHK, KLRK1, SELENOP, SEPTIN1, IFI27, SHISA5, SELPLG, PHC1, TPD52, CREG1, PPT2, KIT, TBC1D4, CLEC10A, IRF4, IRF8, CSF1R, RGS2, S100A11, M6PR, TRIB1, LTB4R, FAM107B, PSAP, GOT1, TMEM176A, MCUB, LAMP1, CYLD

Column: mmc1.csv--Unnamed_0
Caption: heterogeneity, we identified differential gene expression signatures for the individual cDC2 clusters (Figure 2A; **Table S1**)  Table S1. List of EMD/AUROC Genes for Each cDC2 Cluster, Related to Figure 2
Genes (699): CACNA1S, GOT1, NDUFA8, RNF115, ANXA3, POU2F2, TANK, EVI2A, VASP, HERPUD1, GYPC, AHNAK, NFKBIA, LIG1, CLEC10A, FXYD5, LSM6, RAMP1, ISCU, SPAG9, SRSF7, THOC7, UBE2L6, NUDT21, GPSM3, LY6E, NEURL3, PTTG1, CAPNS1, NABP1, CD180, COXFA4, SELENOH, LTB4R, HAT1, CCL4, MYO1G, AGPAT4, NFKB1, SYCE2, RSL1D1, ALYREF, ALOX5AP, ZMYND15, USP1, RRAS2, ARHGAP31, C1QBP, CDKN2C, NCF2, CISD1, G3BP1, CLEC12A, MYCBP2, NPC2, UCHL3, HNRNPDL, RGS2, SNRPA1, MATK, PPP1R14A, NR4A1, DUSP5, RPA3, ALDH2, ZYX, SNRPC, CLK1, CALM3, UBL3, ACTR1B, AURKB, TXN, SLC3A2, CDCA3, RCSD1, NCF1, ANP32B, CENPE, CD244, TUBB4B, LSM3, MPEG1, RANBP1, CD63, SLC44A2, LST1, IL21R, CENPM, SPINT2, SPTY2D1, TK1, NDUFB2, IFITM1, CD53, BLOC1S2, SOCS3, TUBA1C, MRPL23, HDGF, SLBP, CBX3, NRM, TMEM176B, PLBD1, PCBD2, TMEM39A, KLF2, TOP1, CLEC2D, CD24, MDH2, TIPIN, LBR, SMS, BIRC5, COTL1, NAP1L1, FOSB, MRPL33, HSPA1A, TPD52, TBC1D8, TUBA1B, MAP3K1, DOK1, UNG, LARP7, ANAPC5, KMO, CRIP1, JUNB, YPEL3, SMC2, H1-5, SP140, CACYBP, ITGB7, KLF6, HMGB1, CSK, ATP5MC3, CCRL2, SRGN, IRF4, ENO1, TSPAN3, DNASE1L3, SRSF6, IDH3A, SF3B5, BIRC2, FOSL2, MCEMP1, NFIL3, GRK2, HNRNPA1, CENPW, SEMA4D, HPGD, CRLF2, UQCC2, TRAPPC5, IRF1, CKS2, LGMN, ANXA2, UBE2E2, CDCA8, ASB2, BTG2, CD48, DCTPP1, CTSC, PEPD, LBH, RUNX3, NSA2, MRPL28, MRPL42, GPD2, BANF1, MAP3K8, CCNA2, EZH2, FAABTP, CSF2RB, HNRNPA0, STAP1, NCAPD2, MIS18A, LATS2, FSCN1, CMPK1, HPF1, FKBP3, WDFY4, ASF1B, NOP56, HNRNPA3, PCNA, H2AX, SNRPD3, DYNLT2B, BMP2K, RNASE6, SQSTM1, SET, RAB21, RELB, RNF149, HNRNPA2B1, PGLYRP1, IFITM3, ANXA1, CYBB, ARL5C, MAP4K4, MPND, CDK2AP2, ERH, ROMO1, AHR, ID3, EIF2S1, RNF19B, CYCS, BCL3, NINJ1, SLC38A1, RRM2, HNRNPAB, TRAF4, TPM3, FABP5, NELFE, CCR7, MRPS28, SUSD3, PSME2, CCDC34, CRTC3, IGSF6, UBE2M, TIPE2, NOSTRIN, MIDEAS, MRPL18, VIM, DDX3Y, AEBP2, THEMIS2, FKBP4, EIF5A, RGS1, TMEM123, TACC3, SLA, OTULIN, S100A6, CD300C, LAT2, MS4A7, RRM1, PTPRE, ANXA6, VSIG10, PPP1R18, LRRK1, CCL5, NUCKS1, CD37, PFKFB3, KDM6B, SNRPE, GSN, CENPF, B4GALT6, YWHAH, CTCF, DNAJC9, ATF3, LGALS1, NDUFAB1, ALDOA, TIMM13, CKS1B, TUBB6, PA2G4, SMC1A, PRC1, PURB, FLT3, ARAP2, IL1RN, VPS37B, SMPDL3A, MCUB, PLEK, HM13, CD300A, STMN1, HAVCR2, CKAP2L, DPY30, ARHGAP45, TBC1D4, BHLHE40, RGS10, SWAP70, PPP1R11, SPC24, CD8A, TNFSF9, FLVCR1, SRM, LSM4, CREM, KIF22, MTPN, RNH1, EWSR1, PER1, POLR2F, KIT, PPT2, LIMD2, LSM2, H1-2, TMEM50A, TRAF1, KHK, PLAC8, PRDX1, TOB2, SPECC1, MRPL51, RAC2, NFE2L2, MEF2C, TAGLN2, NUCLEOLIN, JUN, MCM3, ABI3, PTOV1, TGM2, LDHA, IER5, DUSP2, SLC25A33, IER2, ZMIZ2, CACNB3, NUSAP1, SNN, MTHFD2, KRAS, GNL2, DTX1, CDK2AP1, NOP10, PDIA6, E2F1, CTSS, MOB1A, CCNB2, HMGN1, SPTSSA, RNASEH2C, GPR35, RBMXL1, PPP1R15A, IFI27, HMGB2, MIF, TXNIP, MSRB1, ITGA4, MMP12, MKI67, MCM5, IFITM2, MCM7, DUT, ANAPC11, REEP5, ANKRD33B, RILPL2, TPX2, DBI, ODC1, REL, CSF1R, KLF4, FLNB, SMC6, AKAP13, MCM2, NUDT17, STX16, ADAM23, CIT, MTHFS, FKBP2, KLF13, MED30, EIF1AD, H2AZ2, TGFBI, CD83, UBE2S, TCEAL9, GCH1, APEX1, CENPA, UAP1, FFAR2, TMPO, GSR, SHISA5, GAPDH, FCGR2B, IFRD1, SPC25, PLA2G7, ARL6IP1, POLR2E, TYROBP, MACROH2A1, NR4A2, RFC2, RRAD, TMED10, CMC2, CYRIA, PLAUR, MXD3, TRA2A, MXD1, SOX4, SMC4, CYLD, HEXA, JPT1, GPR171, FGL2, LTB, ARPC5L, CD86, TNIP3, ICAM1, LMO4, PKMYT1, TNFRSF4, TYMS, COQ10B, KLRK1, NSMCE1, NR4A3, BST2, SNU13, UBE2C, HAUS8, MCM6, CCND3, CCND1, YBX3, GAR1, RNASEH2B, RAD21, MAN2B1, LAG3, PTGS2, MARCKS, ARL6IP5, SMIM14, EXOSC8, EPSTI1, MBNL1, PITPNA, FOS, SNX20, RBBP7, MARCKSL1, CALM2, WNK1, S100A11, ZFP36, PIP4K2A, PPDPF, NRROS, ISG15, IDH2, NME1, STK17B, FEN1, PSIP1, HSPD1, KPNA4, CEBPB, CREG1, SERBP1, CDKN1A, RBM3, SELPLG, TMED3, IL1R2, DUSP1, RALY, WIPF1, CD68, AIF1, ZFP36L1, H2AZ1, TMCC3, PSAP, TSPAN13, RHOB, ST8SIA4, ARF4, HPRT1, BASP1, RAP2B, PRNP, CD200, OLFM1, APOE, EMP3, GPCPD1, PLEKHO2, TALDO1, CD14, ANXA5, IRF8, EPRS1, SCIMP, SLAMF8, STAT1, SAMSN1, CSRP1, HNRNPD, SSNA1, EMB, NFKBIB, INPP5D, TUBA1A, IL12B, SDHAF1, TIFA, EXOSC5, SPRED1, MAPKAPK2, MRPL17, BUB3, TRPS1, CFP, CDC42EP3, ENO3, ITM2C, AURKA, PRDX2, PKIB, CD300LD, PRKCB, BCL11A, TCF4, ATP5MC1, TGFB1, PIK3R1, PRELID1, CDV3, DOCK10, DENND4A, GADD45B, GPX4, CYB5R3, MAD2L1, PMF1, PCGF5, EIF2S2, PTMA, HEXB, SNRPF, MRPL12, CDC42SE1, IER3, CST3, DTYMK, ID2, CBX1, SIVA1, HTRA2, NCF4, PTAFR, TAMALIN, MALT1, NR1I4, MT-ND2, KIF23, S100A10, DNAJC7, IQGAP1, FAM107B, RPL13A, ARHGDIB, SOCS2, CLIC4, PPP1CC, NFKBIZ, CDC20, PLK3, FCER1G, NDEL1, TMEM59, LAMP1, HMGN2, ETV3, LGALS3, TMEM176A, RACGAP1, M6PR, CMTM7, PID1, U2AF1, ELOF1, TLN1, SF3B4, SSRP1, PAK1, LSM5, KLRD1, NHP2, KNSTRN, TUBB, IL4I1, CD7, LMNB1, TSPO, SELENOP, SERPINB9, DEK, IL1B, PGLS, GNGT2, JUND, TNFAIP2, TFDP1, INCENP, SNRPD1, PMAIP1, NUDC, CDK4, RAN, CXCL16, HNRNPF, NSMCE4A, CCR2, SNX18, CDKN3, MIF4GD, SRSF2, CETN3, HJURP, PARK7, RTN1, RFTN1, PIM1, FTH1, HSPE1, CKB, ADORA2A, TOP2A, SERINC3, ACP5, MCL1, BTG1, BEX3, CHD7, SLC16A6, CDK1, TPI1, POLE4, PRMT1, TIPARP, PTEN, IMPDH2, LSM8, SNRPB, ANP32E, POLD4, RANGAP1, STARD5, CBFB, CDKN2D, CSRNP1, GCNT2, CD81, GMNN
